Paper: PMC11598887
Source: Rummagene, which extracts columns of genes from supplementary tables. Genes are given as human symbols even where the study used another organism, and not in the table's order.

Column: viruses-16-01708.nxml-Table_2-HLA_Locus
Genes (7): HLA-DQA1 HLA-A HLA-DRB1 HLA-C HLA-B HLA-DQB1 HLA-DPB1
